Paper: PMC3302736
Gene lists read by software from the paper's tables and supplementary files (Rummagene). Names were converted to human gene symbols, whatever the organism studied; row order is not kept.

Column: supp_E11-08-0668v1_CombinedSupMats.pdf-0-GENE
Caption: Supplemental Materials
Genes (43): USP39, USP50, USP19, USP38, PAN2, USP12, USP16, UCHL5, UCHL1, USP36, USP1, UCHL3, USP15, BAP1, USP42, USP18, USP25, USP10, CYLD, USP30, USP49, USP21, USP29, USP53, USP2, USP28, USP4, OTUB1, USP7, USP54, USP6, OTUB2, USPL1, USP8, USP5, USP14, USP46, USP44, USP9X, USP26, USP11, USP20, USP13

Column: supp_E11-08-0668v1_CombinedSupMats.pdf-1-OTUD3
Caption: Supplemental Materials
Genes (22): MPND, ZRANB1, VCPIP1, EIF3H, COPS6, OTUD7B, MYSM1, BRCC3, PSMD7, STAMBPL1, JOSD2, ATXN3, YOD1, ATXN3L, COPS5, OTUD6B, STAMBP, OTUD6A, TNFAIP3, OTUD4, EIF3F, JOSD1

Column: supp_E11-08-0668v1_CombinedSupMats.pdf-1-Unnamed_0
Caption: Supplemental Materials
Genes (9): TNFAIP3, STAMBPL1, STAMBP, COPS5, COPS6, OTUD7B, EIF3F, EIF3H, ZRANB1

Column: supp_E11-08-0668v1_CombinedSupMats.pdf-3-Gene
Caption: Supplemental Materials
Genes (5): MARK3, MAP4, CKAP5, ARHGEF2, MARK2
